Paper: PMC12215482
Source: Rummagene, which extracts columns of genes from supplementary tables. Genes are given as human symbols even where the study used another organism, and not in the table's order.

Column: 41467_2025_60798_MOESM4_ESM.xlsx-Fig_S20-Unnamed_4; 41467_2025_60798_MOESM4_ESM.xlsx-Fig_S31-Unnamed_3; 41467_2025_60798_MOESM4_ESM.xlsx-Fig_S34-Unnamed_3
Genes (5): ASNS GPT2 MTHFD2 PSAT1 SLC1A5
